Source: Rummagene, which extracts columns of genes from supplementary tables. Genes are given as human symbols even where the study used another organism, and not in the table's order.

Genes (34): SMAD4, ATR, EP300, TP53, PDGFRA, MAP3K1, ATM, RAF1, MLH1, GNAS, PTEN, FBXW7, APC, MAP2K1, FANCD2, BRAF, NRAS, MRE11, FANCC, TSC1, KRAS, NFE2L2, FGFR3, PIK3CA, CHEK1, RAD50, AR, RET, CDKN2A, AKT1, CDKN1A, CTNNB1, EGFR, HRAS
Column: CAM4-7-5439-s003.xlsx-S3_Tumor_Mutation_Profile-Unnamed_3; CAM4-7-5439-s004.xlsx-S3_Tumor_Mutation_Profile-Unnamed_3
Caption: (n = 180) for the study were primarily enrolled from three cancer centers (Table **S1**)  Click here for additional data file

Genes (6): PIK3CA, NRAS, KRAS, EGFR, AKT1, TP53
Column: CAM4-7-5439-s003.xlsx-S5_Cross-Platform_validation-Unnamed_2; CAM4-7-5439-s004.xlsx-S5_Cross-Platform_validation-Unnamed_2
Caption: (n = 180) for the study were primarily enrolled from three cancer centers (Table **S1**)  Click here for additional data file

Genes (18): NRAS, NFE2L2, BRAF, MAP3K1, KRAS, TP53, EGFR, PTEN, APC, PIK3CA, AKT1, YES1, FGFR3, PDGFRA, CDKN2A, CDKN1A, HRAS, CTNNB1
Column: CAM4-7-5439-s003.xlsx-S6_Concordance_data-Unnamed_3; CAM4-7-5439-s004.xlsx-S6_Concordance_data-Unnamed_3
Caption: (n = 180) for the study were primarily enrolled from three cancer centers (Table **S1**)  Click here for additional data file

Paper: PMC6246960
